Paper: PMC10281361
Source: Rummagene, which extracts columns of genes from supplementary tables. Genes are given as human symbols even where the study used another organism, and not in the table's order.

Column: vdad068.pdf-1-24
Genes (20): TERT, ATM, H3C2, TP53, PIK3CA, STAG2, ATRX, PPM1D, H3-3B, NF1, FGFR1, PDGFRA, DIS3, PTPN11, ACVR1, CDKN1B, BRAF, TSC2, H3-3A, ASXL1
